Paper: PMC7035358
Gene lists read by software from the paper's tables and supplementary files (Rummagene). Names were converted to human gene symbols, whatever the organism studied; row order is not kept.

Column: 41467_2020_14646_MOESM15_ESM.xlsx-Suppl_Data_8e-Supplemental_Data_8e_Gene_expression_levels_of_antigen_presenting_complex_members
Caption: by the lower levels of HLA antigen-presenting genes than seen in C3 (Supplemental Data **8e**)  Supplementary Data 8e
Genes (22): HLA-DMA, HHLA2, HHLA1, HLA-F, HLA-DQB2, HLA-DQB1, HLA-A, HLA-DPB1, HLA-B, HLA-E, HLA-C, HLA-DPA1, HLA-DRB1, HLA-DMB, HLA-DRA, HLA-DRB5, HLA-DQA2, HFE, HLA-DOA, HLA-G, HLA-DOB, HLA-DQA1

Column: 41467_2020_14646_MOESM19_ESM.xlsx-Suppl_Data_10b-Supplemental_Data_10b_Significantly_associations_between_copy_number_alteration_gene_expression_and_ESTIMATE_immune_score_association
Caption: expression were significantly negatively correlated with ESTIMATE immune scores (See Methods and Supplemental Data **10b**)  Supplementary Data 10b
Genes (37): RNASE6, CCNB1IP1, RIPK3, TTC5, NDRG2, PSME2, NUBPL, RNASE1, EFS, LTB4R2, NSMCE2, TEP1, PNN, NFKBIA, IRF9, CHD8, EGLN3, MMP14, APEX1, COCH, CMA1, PRMT5, METTL3, LRP10, IPO4, TP53, AKAP6, PARP2, GZMH, PNP, TFR2, RNASE2, CTSG, SNX6, SOSTDC1, PSME1, GZMB
